Paper: PMC4791859
Gene lists read by software from the paper's tables and supplementary files (Rummagene). Names were converted to human gene symbols, whatever the organism studied; row order is not kept.

Column: 12936_2016_1218_MOESM1_ESM.xls-CINAHL-S28
Genes (15): PSMD1 RPS13 RPS15 RPS16 RPS17 RPS18 RPS19 RPS20 RPS21 RPS23 RPS24 RPS25 RPS26 RPS27 RPS5
